Paper: PMC8063744
Gene lists read by software from the paper's tables and supplementary files (Rummagene). Names were converted to human gene symbols, whatever the organism studied; row order is not kept.

Column: main.nxml--Dock_protein
Caption: summary of DOCK function with a focus on disease association of each family member (**Table 2**)  Human DOCK RHO GEF protein family membersDOCK1DOCK2DOCK3DOCK4DOCK5DOCK6DOCK7DOCK8DOCK9DOCK10DOCK11
Genes (5): DOCK1 DOCK7 DOCK2 DOCK10 DOCK9

Column: main.nxml--Protein
Caption: summary of DOCK function with a focus on disease association of each family member (**Table 2**)  Human DOCK RHO GEF protein family membersDOCK1DOCK2DOCK3DOCK4DOCK5DOCK6DOCK7DOCK8DOCK9DOCK10DOCK11
Genes (11): DOCK5 DOCK3 DOCK7 DOCK6 DOCK11 DOCK8 DOCK1 DOCK9 DOCK4 DOCK10 DOCK2
